Paper: PMC6622537
Gene lists read by software from the paper's tables and supplementary files (Rummagene). Names were converted to human gene symbols, whatever the organism studied; row order is not kept.

Column: pone.0219774.s003.docx-0-ABL1
Caption: the 19,100 genes in the GDSC experimental activity data set, 145 oncogenes were selected (**S1 Table**)  145 oncogenes selected from the GDSC data set as predictors of drug activity.(DOCX)  Click here for additional data file
Genes (28): CBFA2T3 BRCA1 CARS1 CCND1 APC BCR BCL11B BMPR1A ARHGEF12 ABL2 CCND2 BRCA2 ATM CBLB AKT2 BCL2 CARD11 BCL3 BLM BRAF CDH1 CBLC AKT1 BCL11A BCL6 CCND3 ATF1 CDH11

Column: pone.0219774.s003.docx-0-CDK6
Genes (28): DDIT3 DDX5 DDX6 ELK4 CREBBP ETV4 DDB2 CYLD CEBPA FBXW7 EWSR1 FGFR1 CEP43 ETV6 EXT1 CDX2 ERBB2 EGFR CHEK2 CTNNB1 CREB1 FEV MECOM DEK FH FGFR2 EXT2 CDKN2C

Column: pone.0219774.s003.docx-0-FLT3
Genes (28): MDM2 KIT FOXP1 IRF4 MAFB HMGA1 FUS LMO2 HMGA2 GOLGA5 LCK MAML2 KRAS GOPC MLH1 MDM4 IDH1 JAK2 MAP2K4 HRAS IL2 MITF GPC3 JUN MET KMT2A MAF MEN1

Column: pone.0219774.s003.docx-0-MPL
Genes (28): MYCN NR4A3 NPM1 PIM1 PALB2 MYB PLAG1 PTEN NCOA4 MYCL NF2 PIK3CA PDGFB RB1 NFKB2 RAF1 NOTCH1 PPARG NF1 NUP98 NUP214 PAX8 PML MSH2 PTPN11 NTRK1 NRAS MYC

Column: pone.0219774.s003.docx-0-REL
Genes (28): TSC2 TP53 SDHD SOCS1 STK11 WT1 SDHB SUZ12 RET TCF3 WRN TCL1A TLX1 TET2 ROS1 RUNX1 USP6 TFG VHL TNFAIP3 SMO SMARCA4 TSC1 SYK TPR SUFU SMARCB1 SS18
